Paper: PMC9738698
Gene lists read by software from the paper's tables and supplementary files (Rummagene). Names were converted to human gene symbols, whatever the organism studied; row order is not kept.

Column: ijms-23-14984.pdf-1-C3
Genes (16): F13A1, LCK, CPB2, ADGRG3, FCN3, CLEC4D, C5AR2, PDGFRA, CLEC4E, LILRB4, RARA, HELLS, DNASE1L3, C7, CD3G, FANCD2
